Paper: PMC3644282 (part 13 of 13)
Gene lists read by software from the paper's tables and supplementary files (Rummagene). Names were converted to human gene symbols, whatever the organism studied; row order is not kept.

Column: 1471-2164-14-110-S3.xls-Contextual_Gene_Set_TCGA-GBM-Unnamed_189
Caption: to immune systems, as the 10 most statistically significant annotations are listed in Table **3**  Additional file 3supplementary_data.xls, 3406K  Click here for file
Genes (25): ACACB, ACYP2, ALG13, ART5, CCNP, CGN, COL27A1, DACT3, DCUN1D3, DHX15, ESRRG, GCAT, MAF1, MTCL2, PEAK1, PHF11, PI15, PSORS1C2, PTAR1, RHOXF2B, RPP40, S100A10, THUMPD3, UBQLN3, VILL

Column: 1471-2164-14-110-S3.xls-Contextual_Gene_Set_TCGA-GBM-Unnamed_190
Caption: to immune systems, as the 10 most statistically significant annotations are listed in Table **3**  Additional file 3supplementary_data.xls, 3406K  Click here for file
Genes (25): BMI1, CADM2, COL22A1, CTDSPL2, DYNLT5, EIF5A2, GIMAP4, H4C16, MRPL27, NDUFB5, OR4K5, OR52E2, OR5M9, PNPLA2, RFTN2, SEC31A, SHH, SMPD4, TAS2R60, TECRL, TGFB2, TRA, VPS4B, WDR36, YWHAE

Column: 1471-2164-14-110-S3.xls-Contextual_Gene_Set_TCGA-GBM-Unnamed_191
Caption: to immune systems, as the 10 most statistically significant annotations are listed in Table **3**  Additional file 3supplementary_data.xls, 3406K  Click here for file
Genes (23): ANKRD35, C12orf42, CASC3, CATSPER2, DAZ2, DDR1, DOCK5, DPH3, GSTO2, IVNS1ABP, MCM10, NAGS, NEIL3, NKX2-8, PRDX6, RBM17, RFESD, SEC22C, SFN, STK3, TMC6, TMED2, TNFSF8

Column: 1471-2164-14-110-S3.xls-Contextual_Gene_Set_TCGA-GBM-Unnamed_192
Caption: to immune systems, as the 10 most statistically significant annotations are listed in Table **3**  Additional file 3supplementary_data.xls, 3406K  Click here for file
Genes (23): ARHGAP29, BRCA2, C11orf24, COMMD2, CTXN1, DNMBP, HSPB2, IFFO1, KRTAP4-11, LMNA, LUZP2, MRPL14, MRPS30, NSUN3, OR4K15, PKP1, RC3H2, RNF157, SCML2, SF3B2, SUN3, UBE2B, WHRN

Column: 1471-2164-14-110-S3.xls-Contextual_Gene_Set_TCGA-GBM-Unnamed_193
Caption: to immune systems, as the 10 most statistically significant annotations are listed in Table **3**  Additional file 3supplementary_data.xls, 3406K  Click here for file
Genes (21): AKIRIN2, BCL2L13, CEACAM5, COPZ2, FAM131B, HNF1A, MED8, MORN5, MRPS23, MYL10, NKPD1, PIGR, PRDX5, S100A12, SAMD3, SARM1, TAF1, TDP2, TREML2, ZBTB2, ZIC3

Column: 1471-2164-14-110-S3.xls-Contextual_Gene_Set_TCGA-GBM-Unnamed_194
Caption: to immune systems, as the 10 most statistically significant annotations are listed in Table **3**  Additional file 3supplementary_data.xls, 3406K  Click here for file
Genes (23): ABHD3, ALG14, ARHGEF3, ARRDC2, BSPRY, CCDC122, CDH3, CELF2, FBXO6, FOXH1, FUT6, GAB1, MAN1B1, MLH3, NFYB, NSFL1C, PNRC2, RAB3GAP1, RGR, SPAG4, TOX3, TYSND1, UBE2L3

Column: 1471-2164-14-110-S3.xls-Contextual_Gene_Set_TCGA-GBM-Unnamed_195
Caption: to immune systems, as the 10 most statistically significant annotations are listed in Table **3**  Additional file 3supplementary_data.xls, 3406K  Click here for file
Genes (25): ACVRL1, ARHGEF26, BMI1, CHCHD7, CLASP2, CLDN23, COXFA4, DDX6, INSL5, KCNA10, LRAT, MAP3K9, MASTL, MRPS30, NR2F6, OR10AG1, OTUB1, SACK1F, SCGB1D1, SKP1, SNRNP25, TERT, TLR9, UFL1, ZFR

Column: 1471-2164-14-110-S3.xls-Contextual_Gene_Set_TCGA-GBM-Unnamed_196
Caption: to immune systems, as the 10 most statistically significant annotations are listed in Table **3**  Additional file 3supplementary_data.xls, 3406K  Click here for file
Genes (22): ACP1, B4GALNT2, BTAF1, CCNT2, CD7, CDA, DNM3, HACL2, INSL5, LAMTOR3, LRIG3, MERTK, MYNN, NDUFA9, NTN3, SETBP1, SH3BGRL3, SMARCD3, SRCAP, STARD9, TOMM40L, ZNRF2

Column: 1471-2164-14-110-S3.xls-Contextual_Gene_Set_TCGA-GBM-Unnamed_197
Caption: to immune systems, as the 10 most statistically significant annotations are listed in Table **3**  Additional file 3supplementary_data.xls, 3406K  Click here for file
Genes (23): ARID4B, BSND, CEACAM4, CES2, CTH, DCLRE1B, EPPIN, FLAD1, GOLPH3L, IQCF1, NEK11, PITX3, PKNOX2, PLK4, PPP1R12B, PRR13, PRRC2C, RARRES1, TGFBR1, TMPRSS6, TRIO, TXN2, WDFY4

Column: 1471-2164-14-110-S3.xls-Contextual_Gene_Set_TCGA-GBM-Unnamed_198
Caption: to immune systems, as the 10 most statistically significant annotations are listed in Table **3**  Additional file 3supplementary_data.xls, 3406K  Click here for file
Genes (25): CDC45, DBF4, DCTD, DEPDC1B, DHRS3, GCLC, HSFX1, KCND1, KIDINS220, KLK1, MAN2A1, MRPL57, NIPSNAP3A, OR10S1, OR7A10, PCK1, PLA2G4F, PLEKHO2, PRLH, PTPN18, RTF2, SCRN3, SPIRE2, TCN2, ZNF12

Column: 1471-2164-14-110-S3.xls-Contextual_Gene_Set_TCGA-GBM-Unnamed_199
Caption: to immune systems, as the 10 most statistically significant annotations are listed in Table **3**  Additional file 3supplementary_data.xls, 3406K  Click here for file
Genes (25): ANKRD53, APRT, BPIFB3, BRD1, C10orf62, CALML6, CHIA, DCTPP1, DDI2, DDX54, DNAJC21, FBXL8, GRIK1, HIP1, IQCN, KCNC1, KLC3, LIN7C, LMNTD2, LRRC51, NEIL3, RIPK2, TTLL6, UROD, ZC3H6

Column: 1471-2164-14-110-S3.xls-Contextual_Gene_Set_TCGA-GBM-Unnamed_200
Caption: to immune systems, as the 10 most statistically significant annotations are listed in Table **3**  Additional file 3supplementary_data.xls, 3406K  Click here for file
Genes (21): ATG4C, ATP8B2, AVPR2, CHRNA1, CNR2, CREG1, CYP2A13, ERP44, HAPLN1, IDH3B, IRF8, LRRC37A2, MSL3, MYSM1, NOSIP, OR10H3, OR10T2, SRCIN1, TRIM59, UBXN8, YAE1

Column: 1471-2164-14-110-S3.xls-Contextual_Gene_Set_TCGA-GBM-Unnamed_201
Caption: to immune systems, as the 10 most statistically significant annotations are listed in Table **3**  Additional file 3supplementary_data.xls, 3406K  Click here for file
Genes (23): ABCE1, ABRACL, AFP, ASPNAT, BRI3, CAMKV, CARD19, DDX53, DHX34, DOK7, EIF2B5, HTR6, INTS8, ISY1, KCNA7, LYSET, MTIF2, NBEAL2, NPAP1, NR1H3, OR5AK2, TSPAN8, ZZZ3

Column: 1471-2164-14-110-S3.xls-Contextual_Gene_Set_TCGA-GBM-Unnamed_202
Caption: to immune systems, as the 10 most statistically significant annotations are listed in Table **3**  Additional file 3supplementary_data.xls, 3406K  Click here for file
Genes (25): ACOT4, ANKRD45, ARV1, CAMTA1, CCNB3, CD19, CEP112, CHST13, CNP, CSH1, DEFB129, FEN1, GJB2, GOLT1A, IKBKE, IRF5, NACA2, OR5V1, REC8, RFTN2, SLX4, TMEM89, UCHL5, ZNF395, ZPR1

Column: 1471-2164-14-110-S3.xls-Contextual_Gene_Set_TCGA-GBM-Unnamed_203
Caption: to immune systems, as the 10 most statistically significant annotations are listed in Table **3**  Additional file 3supplementary_data.xls, 3406K  Click here for file
Genes (23): AIM2, BRF1, CHCHD7, CPQ, CSPG4, CTBS, CYCS, DNAJB9, FBXL8, GPR156, GPT2, HTN3, KIR2DL2, LEMD2, MLLT10, MMP15, NMBR, NPY2R, POGK, POLR3K, SNX2, TRAF1, ZNF563

Column: 1471-2164-14-110-S3.xls-Contextual_Gene_Set_TCGA-GBM-Unnamed_204
Caption: to immune systems, as the 10 most statistically significant annotations are listed in Table **3**  Additional file 3supplementary_data.xls, 3406K  Click here for file
Genes (19): ANGEL2, ATP5PB, CAND1, CCNT2, CEACAM7, CTBP2, DIDO1, H3C8, IFITM5, KRTAP4-1, KRTAP9-3, LPO, NAGK, OR2F2, PSMA1, SLC5A1, TMC8, TRAF1, ZMYM4

Column: 1471-2164-14-110-S3.xls-Contextual_Gene_Set_TCGA-GBM-Unnamed_205
Caption: to immune systems, as the 10 most statistically significant annotations are listed in Table **3**  Additional file 3supplementary_data.xls, 3406K  Click here for file
Genes (24): AOAH, ARL10, ASB8, BMI1, C1QTNF12, C1orf174, CD9, CNOT4, DAO, DTWD1, DXO, EIF1AX, KCNK6, LRRC34, MAT1A, MRPS12, NRBP2, OPRD1, PEX19, PLK4, RPS3, TAS2R20, TCF7L2, ZNF467

Column: 1471-2164-14-110-S3.xls-Contextual_Gene_Set_TCGA-GBM-Unnamed_206
Caption: to immune systems, as the 10 most statistically significant annotations are listed in Table **3**  Additional file 3supplementary_data.xls, 3406K  Click here for file
Genes (23): ACBD4, CCL22, CDC45, COP1, CRB1, CRISPLD2, CS, CYP3A43, GDAP1L1, IL17D, IL20RB, IQCH, NDUFA2, RNF138, RNF149, SIN3A, SLC7A11, SMIM11, SPAG7, SPANXD, SYCP2L, TJP2, ZDHHC24

Column: 1471-2164-14-110-S3.xls-Contextual_Gene_Set_TCGA-GBM-Unnamed_207
Caption: to immune systems, as the 10 most statistically significant annotations are listed in Table **3**  Additional file 3supplementary_data.xls, 3406K  Click here for file
Genes (24): AHNAK2, ASB3, BCKDHB, BRD1, BTAF1, CYP24A1, FBN3, HCAR2, IFI27, IKZF4, LACTB2, LIMD2, MEA1, OR5C1, PLA2G2E, PLXDC1, REDIC1, SLC38A4, SMPD1, SNX7, SSR1, TAX1BP1, TIMM8A, ZNF492

Column: 1471-2164-14-110-S3.xls-Contextual_Gene_Set_TCGA-GBM-Unnamed_208
Caption: to immune systems, as the 10 most statistically significant annotations are listed in Table **3**  Additional file 3supplementary_data.xls, 3406K  Click here for file
Genes (22): ARHGEF28, CHCHD7, CNOT6L, COL4A5, CREG1, DHFR2, GET3, IGF2R, KLRK1, LRRC2, MBTPS1, MEGF11, NDUFB5, NTS, OR52E2, PGC, PHOSPHO1, SAMD10, SSTR5, TACO1, TPX2, TRIB1

Column: 1471-2164-14-110-S3.xls-Contextual_Gene_Set_TCGA-GBM-Unnamed_209
Caption: to immune systems, as the 10 most statistically significant annotations are listed in Table **3**  Additional file 3supplementary_data.xls, 3406K  Click here for file
Genes (22): BBS5, CALML3, CSF2RB, DAZAP1, DSTN, GIMAP2, GOLT1B, GPR156, INTS8, LYST, MAB21L2, MSL3, PANX3, PCOLCE, PLAAT3, SCEL, SRRM2, TEKT2, TMED2, TMEM52, TSPAN31, YAF2

Column: 1471-2164-14-110-S3.xls-Contextual_Gene_Set_TCGA-GBM-Unnamed_210
Caption: to immune systems, as the 10 most statistically significant annotations are listed in Table **3**  Additional file 3supplementary_data.xls, 3406K  Click here for file
Genes (23): AP4M1, BBOX1, CDK12, DES, ESPN, ETHE1, GIMAP4, IMPACT, MKNK1, MPP1, MRPL43, MRPS30, MSH6, MYBPC1, NOPCHAP1, NRIP2, NUP155, OR1C1, PPP1R3D, SOX15, SYNM, UPK3B, ZNF780A

Column: 1471-2164-14-110-S3.xls-Contextual_Gene_Set_TCGA-GBM-Unnamed_211
Caption: to immune systems, as the 10 most statistically significant annotations are listed in Table **3**  Additional file 3supplementary_data.xls, 3406K  Click here for file
Genes (22): C17orf58, CDYL, CHRNB1, FAM53B, FBXO6, FGF1, FNDC7, GMPPB, GOSR2, LPO, MAT1A, MBD3L1, OR4A15, OR51A7, POU5F1, RAVER1, SHH, SNX29, TPPP3, ZFAND4, ZFAT, ZNF593

Column: 1471-2164-14-110-S3.xls-Contextual_Gene_Set_TCGA-GBM-Unnamed_212
Caption: to immune systems, as the 10 most statistically significant annotations are listed in Table **3**  Additional file 3supplementary_data.xls, 3406K  Click here for file
Genes (23): ALPK1, ANKRD34B, ARMC7, BLID, CX3CR1, DPP6, FAM222B, FMOD, FOXP3, GBP6, GCA, GPR171, KRT83, MRPS23, NTPCR, OR8D4, PNPLA7, SEC22B, SIRPG, SNX15, TCF7L2, XKR8, ZNF747

Column: 1471-2164-14-110-S3.xls-Contextual_Gene_Set_TCGA-GBM-Unnamed_213
Caption: to immune systems, as the 10 most statistically significant annotations are listed in Table **3**  Additional file 3supplementary_data.xls, 3406K  Click here for file
Genes (22): ADAMTS2, ALS2CL, CCDC77, CEP104, CETN2, CYP4A11, EEF1AKMT1, GPR37L1, IMPA2, MBOAT2, NLN, NR4A3, NTN3, OBSL1, OR3A2, PMM1, PSENEN, RAB1A, RIF1, SNX9, SPANXC, TSG101

Column: 1471-2164-14-110-S3.xls-Contextual_Gene_Set_TCGA-GBM-Unnamed_214
Caption: to immune systems, as the 10 most statistically significant annotations are listed in Table **3**  Additional file 3supplementary_data.xls, 3406K  Click here for file
Genes (23): AADAT, AP1M2, ARPC3, C4BPB, ECT2, FTMT, GLMN, LMAN1L, MIER2, MTCH2, MTHFR, PABPC4, PAQR7, RBM25, SCIMP, SDF4, SEMA5B, SLC6A15, SMIM19, TMEM234, TUBB8, ZBTB49, ZNF492

Column: 1471-2164-14-110-S3.xls-Contextual_Gene_Set_TCGA-GBM-Unnamed_215
Caption: to immune systems, as the 10 most statistically significant annotations are listed in Table **3**  Additional file 3supplementary_data.xls, 3406K  Click here for file
Genes (21): ABHD3, ARHGEF4, ATAD1, AXL, BAG6, C10orf62, C20orf141, CLTC, DICER1, EP400, FAM32A, GPT2, LLGL2, MYL4, PJVK, POLR2E, SASS6, SSC4D, TCOF1, TFAM, ZMYND10

Column: 1471-2164-14-110-S3.xls-Contextual_Gene_Set_TCGA-GBM-Unnamed_216
Caption: to immune systems, as the 10 most statistically significant annotations are listed in Table **3**  Additional file 3supplementary_data.xls, 3406K  Click here for file
Genes (21): AIDA, ALKBH4, CHST12, FNBP1, HDHD3, HNRNPH3, INTS3, KIR2DL4, MDH2, MIP, MYO5B, PALMD, PEX16, RAB34, SLC6A6, SP5, TACC3, TNFSF8, TRIT1, ZFAT, ZFR

Column: 1471-2164-14-110-S3.xls-Contextual_Gene_Set_TCGA-GBM-Unnamed_217
Caption: to immune systems, as the 10 most statistically significant annotations are listed in Table **3**  Additional file 3supplementary_data.xls, 3406K  Click here for file
Genes (22): ATG10, CCDC32, CHRM1, CLDN4, EPS8L2, FBXO4, GNG7, HPS4, IGF1R, ISYNA1, L1TD1, MTCH2, NDUFA9, PHLDA3, POLR1F, RAB25, RGSL1, TAX1BP1, TRA, TRANK1, TRDMT1, ZNF547

Column: 1471-2164-14-110-S3.xls-Contextual_Gene_Set_TCGA-GBM-Unnamed_218
Caption: to immune systems, as the 10 most statistically significant annotations are listed in Table **3**  Additional file 3supplementary_data.xls, 3406K  Click here for file
Genes (24): BRICD5, C3orf22, CATSPER4, COPB1, CRB3, CYP24A1, DCTD, GDF9, IL36R, KLRD1, LTAP1, MLLT10, MTA1, PTPRS, RAD51AP1, RELB, RTTN, RWDD3, SLC51A, SSBP4, TMC6, UBL5, ZNF441, ZNF780B

Column: 1471-2164-14-110-S3.xls-Contextual_Gene_Set_TCGA-GBM-Unnamed_219
Caption: to immune systems, as the 10 most statistically significant annotations are listed in Table **3**  Additional file 3supplementary_data.xls, 3406K  Click here for file
Genes (22): ADORA1, APOB, CELA2B, CFAP46, DCTPP1, DHRS2, FAM209A, GCFC2, KATNBL1, KNG1, LRRC39, MICAL1, NFX1, PBRM1, RABGEF1, SETD1A, SFTA2, SLC35A3, TOM1L1, TOMM20, TPK1, ZNF511

Column: 1471-2164-14-110-S3.xls-Contextual_Gene_Set_TCGA-GBM-Unnamed_220
Caption: to immune systems, as the 10 most statistically significant annotations are listed in Table **3**  Additional file 3supplementary_data.xls, 3406K  Click here for file
Genes (21): ANKRD36B, ATP2A3, CCDC77, CRYBG2, DESI1, DNAH8, ERRFI1, GUCA2A, H2BC14, HEPACAM, IDH3B, IGFALS, KDM7A, KIAA1755, MCFD2, MRPL30, OR10C1, POLD4, RBM4, SCN7A, SLC20A2

Column: 1471-2164-14-110-S3.xls-Contextual_Gene_Set_TCGA-GBM-Unnamed_221
Caption: to immune systems, as the 10 most statistically significant annotations are listed in Table **3**  Additional file 3supplementary_data.xls, 3406K  Click here for file
Genes (20): ABHD16B, AVL9, B3GNT6, C4orf33, CKB, CNMD, CTLA4, EIF2B5, EPM2AIP1, FOXN4, KCTD8, PCDH15, PELI2, PLA2G4F, POLR2I, PTGER4, TMEM52, TRIM36, ZBTB40, ZNF77

Column: 1471-2164-14-110-S3.xls-Contextual_Gene_Set_TCGA-GBM-Unnamed_222
Caption: to immune systems, as the 10 most statistically significant annotations are listed in Table **3**  Additional file 3supplementary_data.xls, 3406K  Click here for file
Genes (22): ASL, BDKRB1, CCL27, CHAT, EEF1B2, EEF1E1, FH, L3MBTL4, MIMS2, NETO2, NKAP, NOVA2, PCDHAC1, PHF11, POLR3K, RALGDS, RIOX1, SPRED1, TERT, THUMPD2, TRPM7, TSGA10

Column: 1471-2164-14-110-S3.xls-Contextual_Gene_Set_TCGA-GBM-Unnamed_223
Caption: to immune systems, as the 10 most statistically significant annotations are listed in Table **3**  Additional file 3supplementary_data.xls, 3406K  Click here for file
Genes (21): AMY2B, CAND1, CTF1, EID3, EPB41L5, FAN1, GATA3, HEMGN, LRRC4, LYPLAL1, MCMBP, OCEL1, ORMDL3, PPBP, PYROXD1, RAD51C, SH3BP1, TMEM102, TMEM208, VAV2, ZNF141

Column: 1471-2164-14-110-S3.xls-Contextual_Gene_Set_TCGA-GBM-Unnamed_224
Caption: to immune systems, as the 10 most statistically significant annotations are listed in Table **3**  Additional file 3supplementary_data.xls, 3406K  Click here for file
Genes (19): ACP5, ARFGEF1, BUB3, CCDC120, CLDN10, EDC3, ERCC3, GRIN3B, HOPX, IMPG2, LUC7L3, MYBL1, SNRPD2, SSH3, TMF1, TMPRSS6, TRIM42, UQCR10, ZRANB2

Column: 1471-2164-14-110-S3.xls-Contextual_Gene_Set_TCGA-GBM-Unnamed_225
Caption: to immune systems, as the 10 most statistically significant annotations are listed in Table **3**  Additional file 3supplementary_data.xls, 3406K  Click here for file
Genes (19): ADORA3, BGLAP, CASC3, CDC42EP1, DUSP11, EMID1, LARGE2, LNPK, METRNL, MORN2, NDUFA1, NUP43, PCDH11X, PRLH, SLC16A10, SPAG16, TACC3, THAP3, UBE4A

Column: 1471-2164-14-110-S3.xls-Contextual_Gene_Set_TCGA-GBM-Unnamed_226
Caption: to immune systems, as the 10 most statistically significant annotations are listed in Table **3**  Additional file 3supplementary_data.xls, 3406K  Click here for file
Genes (19): ANKRD35, CARS1, DCLRE1A, EDNRB, G6PC3, GPA33, MYT1, NEK11, NKPD1, OR2H2, PAQR7, PDCD10, PERM1, PGLYRP3, TBX18, TIGIT, TMUB2, TRRAP, VPS18

Column: 1471-2164-14-110-S3.xls-Contextual_Gene_Set_TCGA-GBM-Unnamed_227
Caption: to immune systems, as the 10 most statistically significant annotations are listed in Table **3**  Additional file 3supplementary_data.xls, 3406K  Click here for file
Genes (19): ADPGK, AXL, C22orf15, CAPZA3, CDCA7L, CUL4A, GORASP1, GPR52, HSF4, IFT52, LENG8, OR1C1, PARP10, PERP, PJVK, SSNA1, TAGLN3, TIPRL, TM4SF5

Column: 1471-2164-14-110-S3.xls-Contextual_Gene_Set_TCGA-GBM-Unnamed_228
Caption: to immune systems, as the 10 most statistically significant annotations are listed in Table **3**  Additional file 3supplementary_data.xls, 3406K  Click here for file
Genes (21): ABCG2, ARL10, CASKIN1, CENPP, DEGS1, DNAJC10, DYNC2H1, KAT6B, KRT3, LGALS3, MED8, NEDD8, OPRPN, RTF2, SLC25A3, SLC33A1, TACO1, TRA2B, VNN2, VPS11, ZDHHC13

Column: 1471-2164-14-110-S3.xls-Contextual_Gene_Set_TCGA-GBM-Unnamed_229
Caption: to immune systems, as the 10 most statistically significant annotations are listed in Table **3**  Additional file 3supplementary_data.xls, 3406K  Click here for file
Genes (22): ANKRD53, ARF6, ATG16L2, B4GALNT2, CCN5, CD70, CYP4V2, DNTT, GCSH, GNG4, GPX6, HHIPL1, MESP1, OAS2, RAD51AP1, RALGAPA1, SLC7A11, SPATA46, SYNE3, TMEM256, TPGS1, UQCR11

Column: 1471-2164-14-110-S3.xls-Contextual_Gene_Set_TCGA-GBM-Unnamed_230
Caption: to immune systems, as the 10 most statistically significant annotations are listed in Table **3**  Additional file 3supplementary_data.xls, 3406K  Click here for file
Genes (19): ACSM3, ACSS1, CCL13, CUL5, CXADR, GID4, HOXB7, IRAK1, LAMTOR3, MRPS15, MVP, NOTUM, PIWIL2, PLS3, PTTG2, SIDT2, SLC35G1, SPACA7, THRAP3

Column: 1471-2164-14-110-S3.xls-Contextual_Gene_Set_TCGA-GBM-Unnamed_231
Caption: to immune systems, as the 10 most statistically significant annotations are listed in Table **3**  Additional file 3supplementary_data.xls, 3406K  Click here for file
Genes (20): ADH4, ALKBH8, B3GNT6, BTNL2, DIS3L2, DNAL1, GARIN3, H3-3B, MPC1, NFIX, NOL8, OR5I1, OR5P3, PYROXD1, RNF135, RWDD3, SIX3, TRIR, UBE2D4, UGCG

Column: 1471-2164-14-110-S3.xls-Contextual_Gene_Set_TCGA-GBM-Unnamed_232
Caption: to immune systems, as the 10 most statistically significant annotations are listed in Table **3**  Additional file 3supplementary_data.xls, 3406K  Click here for file
Genes (20): AGPAT1, BCAP31, CRB3, DNAJC30, DYNLT5, ENTPD1, ERGIC2, FAM110D, G0S2, GNPDA2, GSTA2, LRRC3, PTPN18, SEC11C, SHLD2, SPNS2, STOML2, TIMM8A, TTC31, VPS45

Column: 1471-2164-14-110-S3.xls-Contextual_Gene_Set_TCGA-GBM-Unnamed_233
Caption: to immune systems, as the 10 most statistically significant annotations are listed in Table **3**  Additional file 3supplementary_data.xls, 3406K  Click here for file
Genes (22): ACTA2, ADSL, ASTL, ATG16L2, B3GALT6, CFH, FCAMR, FIBCD1, FLAD1, GGH, IGF1R, LIPH, OR1N1, OR52I2, ORM1, PHLDB2, PHYHIPL, REN, RMI2, TMEM14C, XPO4, ZBTB34

Column: 1471-2164-14-110-S3.xls-Contextual_Gene_Set_TCGA-GBM-Unnamed_234
Caption: to immune systems, as the 10 most statistically significant annotations are listed in Table **3**  Additional file 3supplementary_data.xls, 3406K  Click here for file
Genes (22): ALDH1A2, ARL6IP6, BSPRY, BUB1B, CDCP2, CLDN17, CRYGA, DBF4B, DCAF1, ENTPD8, GAS7, GET3, KRTAP13-3, NEK11, NETO2, PABPC5, PLAUR, POU5F1B, SLX9, TAF2, TEX12, TNFRSF4

Column: 1471-2164-14-110-S3.xls-Contextual_Gene_Set_TCGA-GBM-Unnamed_235
Caption: to immune systems, as the 10 most statistically significant annotations are listed in Table **3**  Additional file 3supplementary_data.xls, 3406K  Click here for file
Genes (21): ANGEL2, CCL17, CDKN1B, DAOA, DHX15, GGT6, JMJD1C, LONP1, MARVELD1, MID2, NIPSNAP3A, NOVA2, OR8S1, PGC, SLC9A3, SPRR1A, TBC1D22B, TESMIN, TYRP1, YAF2, ZSWIM7

Column: 1471-2164-14-110-S3.xls-Contextual_Gene_Set_TCGA-GBM-Unnamed_236
Caption: to immune systems, as the 10 most statistically significant annotations are listed in Table **3**  Additional file 3supplementary_data.xls, 3406K  Click here for file
Genes (20): AHI1, AQP4, B3GNT6, B4GALT5, CNOT6, DDX42, DUSP15, FRZB, GPR152, IFI44L, KLF11, LTB, MLST8, NKX2-8, NOPCHAP1, NT5C1A, PTGFR, REC8, TRIM24, UBTD2

Column: 1471-2164-14-110-S3.xls-Contextual_Gene_Set_TCGA-GBM-Unnamed_237
Caption: to immune systems, as the 10 most statistically significant annotations are listed in Table **3**  Additional file 3supplementary_data.xls, 3406K  Click here for file
Genes (20): AFG2A, ALS2CL, C2orf15, CIMAP3, DRC2, FAF2, FUNDC2, GM2A, GOSR2, IFT122, IFT20, LRAT, MISO1, RHBG, ROCK1, TCF7L2, TMEM255A, TRARG1, TTC13, ZNF84

Column: 1471-2164-14-110-S3.xls-Contextual_Gene_Set_TCGA-GBM-Unnamed_238
Caption: to immune systems, as the 10 most statistically significant annotations are listed in Table **3**  Additional file 3supplementary_data.xls, 3406K  Click here for file
Genes (22): ADAM10, ANKRD40CL, AP1M2, BLMH, CD8B, COA1, IFNAR1, MFAP3, MOSPD1, MYT1, NR5A1, NTPCR, PDCD11, PROC, PTPN13, RPS28, STOM, TMEM26, TREH, UBR2, VSIR, ZNF610

Column: 1471-2164-14-110-S3.xls-Contextual_Gene_Set_TCGA-GBM-Unnamed_239
Caption: to immune systems, as the 10 most statistically significant annotations are listed in Table **3**  Additional file 3supplementary_data.xls, 3406K  Click here for file
Genes (21): AMTN, AOAH, FNIP1, FRY, IMMP1L, KCNJ2, MPC2, NLRP7, PDCD5, PIWIL3, PRSS8, RAB1A, RAD1, RNF152, SGO2, SH3BP1, SHLD2, SLC34A1, SPRR1A, STEAP1, ZSCAN12

Column: 1471-2164-14-110-S3.xls-Contextual_Gene_Set_TCGA-GBM-Unnamed_240
Caption: to immune systems, as the 10 most statistically significant annotations are listed in Table **3**  Additional file 3supplementary_data.xls, 3406K  Click here for file
Genes (19): ARL10, CASP12, COMMD5, DCHS2, FOXD4L1, GPR15, KANSL1, KRTAP11-1, LALBA, M6PR, NOA1, SNX13, SSH3, TNFSF18, TUBB4B, TUBB8, UBOX5, WDR26, WDR4

Column: 1471-2164-14-110-S3.xls-Contextual_Gene_Set_TCGA-GBM-Unnamed_241
Caption: to immune systems, as the 10 most statistically significant annotations are listed in Table **3**  Additional file 3supplementary_data.xls, 3406K  Click here for file
Genes (20): ADH5, AGRP, C10orf95, CALR3, CCDC42, COL9A2, CRLF1, EIF3H, FDX1, GATAD2B, GCK, GKN1, GNG4, HK3, MTMR1, NIN, POLR2E, SYNE4, TMCO2, ZNF684

Column: 1471-2164-14-110-S3.xls-Contextual_Gene_Set_TCGA-GBM-Unnamed_242
Caption: to immune systems, as the 10 most statistically significant annotations are listed in Table **3**  Additional file 3supplementary_data.xls, 3406K  Click here for file
Genes (18): ARAP1, C22orf15, DNAJC18, DSG2, GATA2, ITM2B, LCE1D, LRRC2, MKNK1, MTRF1L, NDUFA6, NPRL3, PAN3, PSMA5, PSMD11, RPS21, WHRN, ZNF627

Column: 1471-2164-14-110-S3.xls-Contextual_Gene_Set_TCGA-GBM-Unnamed_243
Caption: to immune systems, as the 10 most statistically significant annotations are listed in Table **3**  Additional file 3supplementary_data.xls, 3406K  Click here for file
Genes (18): ASAP1, BRD8, CPNE5, GPR37L1, HSPA4, JAZF1, LSM4, MAGEA12, MTCH2, NFYB, NFYC, PKP1, RXYLT1, SIGIRR, SLC22A14, TRA, TTYH2, ZNF676

Column: 1471-2164-14-110-S3.xls-Contextual_Gene_Set_TCGA-GBM-Unnamed_244
Caption: to immune systems, as the 10 most statistically significant annotations are listed in Table **3**  Additional file 3supplementary_data.xls, 3406K  Click here for file
Genes (19): CDH10, CNR2, COL7A1, CSAG3, DPP4, HPF1, IL36R, JMJD1C, KRT85, MTERF3, NUDT21, PEDS1, PTDSS2, RIC1, SAP30L, SRP72, TPPP3, TRIM58, TUBB2B

Column: 1471-2164-14-110-S3.xls-Contextual_Gene_Set_TCGA-GBM-Unnamed_245
Caption: to immune systems, as the 10 most statistically significant annotations are listed in Table **3**  Additional file 3supplementary_data.xls, 3406K  Click here for file
Genes (19): COX10, DZIP1, ELANE, FGG, HNRNPU, HSD17B7, LTAP1, MED12, METTL26, MRPL17, OTUD7A, PAPLN, PTPN14, SHLD2, SLC4A5, ST6GALNAC1, TMEM184C, TMEM68, TRA

Column: 1471-2164-14-110-S3.xls-Contextual_Gene_Set_TCGA-GBM-Unnamed_246
Caption: to immune systems, as the 10 most statistically significant annotations are listed in Table **3**  Additional file 3supplementary_data.xls, 3406K  Click here for file
Genes (18): ADORA3, CPSF2, DISC1, DLGAP5, FAM114A2, GPT2, HOXB13, HTR6, HYAL1, MGAM, NOXA1, NQO2, NUDC, PIERCE1, SCRT2, STX3, TMC6, TOMM20

Column: 1471-2164-14-110-S3.xls-Contextual_Gene_Set_TCGA-GBM-Unnamed_247
Caption: to immune systems, as the 10 most statistically significant annotations are listed in Table **3**  Additional file 3supplementary_data.xls, 3406K  Click here for file
Genes (17): AGR2, CLEC4F, CRAMP1, DENR, GBX1, NIN, NRTN, OXA1L, PSG9, RASSF4, SMIM11, SPA17, SPTLC1, SSC4D, TMEM38B, TRIM55, VPS28

Column: 1471-2164-14-110-S3.xls-Contextual_Gene_Set_TCGA-GBM-Unnamed_248
Caption: to immune systems, as the 10 most statistically significant annotations are listed in Table **3**  Additional file 3supplementary_data.xls, 3406K  Click here for file
Genes (17): ANKRD2, BUB1B, CCR1, CDH3, CREB3L3, GJB3, GNPNAT1, MEX3D, MRPL48, PGLYRP1, RPA3, SLC25A18, SPA17, SUCNR1, TPP2, UBE2F, ZNF99

Column: 1471-2164-14-110-S3.xls-Contextual_Gene_Set_TCGA-GBM-Unnamed_249
Caption: to immune systems, as the 10 most statistically significant annotations are listed in Table **3**  Additional file 3supplementary_data.xls, 3406K  Click here for file
Genes (17): AFP, ANAPC5, BCAP31, CHSY1, FAM131C, GPS1, H2AZ2, JMJD1C, MANBAL, MOSPD2, RAB34, RAD17, SAMD11, SYTL4, TMPRSS6, UNKL, ZFYVE16

Column: 1471-2164-14-110-S3.xls-Contextual_Gene_Set_TCGA-GBM-Unnamed_250
Caption: to immune systems, as the 10 most statistically significant annotations are listed in Table **3**  Additional file 3supplementary_data.xls, 3406K  Click here for file
Genes (16): AZIN1, B4GALT3, CARNMT1, EPS8L2, EXOC3L4, HCFC1R1, NINJ2, PPP6C, RBM4, RHOXF2B, SLC35B1, SPINK6, TERT, TRIM10, UTP23, ZNF138

Column: 1471-2164-14-110-S3.xls-Contextual_Gene_Set_TCGA-GBM-Unnamed_251
Caption: to immune systems, as the 10 most statistically significant annotations are listed in Table **3**  Additional file 3supplementary_data.xls, 3406K  Click here for file
Genes (18): CCL17, CR1, CT55, DES, EPHB3, FEM1B, ITGA1, NUDT22, OGG1, PDCD11, PSORS1C2, PURB, RNF128, SLC28A1, SLC8B1, UFSP2, ZMYM2, ZNF564

Column: 1471-2164-14-110-S3.xls-Contextual_Gene_Set_TCGA-GBM-Unnamed_252
Caption: to immune systems, as the 10 most statistically significant annotations are listed in Table **3**  Additional file 3supplementary_data.xls, 3406K  Click here for file
Genes (17): BET1, CDC42EP1, ELF5, FCER1A, FOXP2, GORASP2, GPR25, HMMR, LHFPL1, LMNTD1, OR5P3, OTX1, PDE3A, POLR2I, SPANXD, UBN1, ZFHX2

Column: 1471-2164-14-110-S3.xls-Contextual_Gene_Set_TCGA-GBM-Unnamed_253
Caption: to immune systems, as the 10 most statistically significant annotations are listed in Table **3**  Additional file 3supplementary_data.xls, 3406K  Click here for file
Genes (17): ALG5, ARL13A, B4GALNT2, CFAP54, COL8A2, CTSG, EFEMP2, FIGN, MEF2B, OR2F2, P2RY12, PXMP4, SGO2, SPRED1, TOM1L1, TYW5, UACA

Column: 1471-2164-14-110-S3.xls-Contextual_Gene_Set_TCGA-GBM-Unnamed_254
Caption: to immune systems, as the 10 most statistically significant annotations are listed in Table **3**  Additional file 3supplementary_data.xls, 3406K  Click here for file
Genes (17): ARL8A, CCL16, ERRFI1, GATAD2B, HSD11B1, ICAM2, LMO1, PTPN18, RAD51C, RBKS, RPH3AL, SIRAL1, TBX19, TINCR, TRIM10, WDR74, ZNF622

Column: 1471-2164-14-110-S3.xls-Contextual_Gene_Set_TCGA-GBM-Unnamed_255
Caption: to immune systems, as the 10 most statistically significant annotations are listed in Table **3**  Additional file 3supplementary_data.xls, 3406K  Click here for file
Genes (16): AGPAT5, DCDC2, EEF1AKMT1, HIF1A, IQCN, ITGA5, MRPL17, PHF21A, PURA, REEP1, RPL14, SMPD1, TADA1, TNFAIP2, TRIM36, TTC9C
